Gene lists read by software from the paper's tables and supplementary files (Rummagene). Names were converted to human gene symbols, whatever the organism studied; row order is not kept.

Genes (448): BHLHE40, DYRK1B, RNPEPL1, MRPL12, MYH11, SCAND1, MMP19, TYMP, IRAK2, RHPN1, TTC7B, DDX39B, JUND, FOS, PRDM8, DDHD2, TRIM66, KLHL6, GRK2, ISYNA1, DCAF6, SLC26A6, DNAJB4, A4GALT, PABPC1, GTF2I, SHPRH, MCRIP1, ACOT11, S100A4, COQ8A, SGSM2, XYLT1, HSD17B10, CFB, ADSS2, ABHD4, NT5DC3, PTGS2, TNRC18, PI4KA, BOP1, SLC7A6, DOCK11, ACP5, FAAH, USP18, TPP2, LRCH4, ZBTB44, ZNF460, DDX60L, DENND4A, NAA60, ZMYM3, POU6F1, ZFY, MGAM, NUDT18, PSMA2, ITSN1, SLC26A11, AMPD3, NAA16, VAMP2, TDP1, DDX17, PSMA6, TAF2, NEDD8, GNL2, PTPRJ, DDB1, GCLC, TFPI, ZNF747, SORL1, CA13, DPH5, SLC6A12, QSOX2, LGALS3BP, CRY1, COX8A, ALAD, RPP25, EOGT, ETV7, DHRS1, ZNF714, MCM2, EIF4A2, APOL4, AACS, PREPL, CRTC1, PRPF8, HTRA1, NFIX, TRIM25, OSBPL3, PEX7, SGPP2, UAP1L1, MYO5A, MYBPC3, TTLL5, NOD1, TSEN2, MPND, HK2, ZNF117, VAMP5, TSPO, ARHGEF18, LSM2, KDM5D, KDM3A, CAD, TNK2, PSKH1, C2, PRPF39, ZFP36, TUT1, TMEM176B, AFMID, CPAMD8, CARHSP1, SYNGAP1, POLR2J3, ARL10, SLC25A39, CHKB, ST6GALNAC4, SLC38A5, HSPA14, JAK3, CD84, TRIM73, NR2C2, CSTA, SNX16, PDPR, PIK3CB, CCNA1, KDM6A, CDK3, HIC1, SIX5, WARS1, ALDH6A1, SLC23A2, FXN, NCAPD3, PSME2, CPTP, RIN1, MTAP, G6PC3, CAPN3, PHACTR1, CHST11, SMARCD3, CTSK, HDAC10, MMP25, PHKB, NHP2, ZNF337, ULK3, PADI2, NDUFA13, NR1D1, RHBDD3, WDR3, EIF5AL1, KDM5B, UROS, KDM1B, FABP4, KLF4, S100A13, SSH1, MAP3K10, CLIP4, BCLAF3, MBD3, DIP2A, ARFRP1, BAG3, OSBPL9, USP35, ZNF70, USP28, SATB1, TRIOBP, XTBD1, EXOSC5, SLC37A2, PABPC1L, PIDD1, TRIT1, ZFPM1, REV1, TMEM176A, PPWD1, ZNF444, EGR2, NRIP3, ATP6V1A, NLRX1, PSPH, UBIAD1, ADAMTS14, PTGS1, PAPSS2, CD109, GALK1, ZBTB43, AKR1C1, PMS1, SLC25A13, NADK, RAB3IP, PTP4A3, USP24, DTX4, GPCPD1, MASTL, SERGEF, DMPK, UTY, LENG8, S100A3, EIF4EBP1, WDR62, CES1, NPC1, WRN, S100A12, ZNF768, CISH, ZNF205, RIN3, TUT4, NLRP1, SLC1A3, SLC35A2, NDUFS6, KIFC2, HSD17B7, RBM39, EIF3C, ORC2, POLR3E, MNMIP1, SERPINE1, SMPD2, SPHK2, SUV39H2, ABCC1, NAE1, ZNF577, ITPA, RASA4, S100A8, DDX5, VPS9D1, ENTPD1, SULF2, QTRT1, ZNF567, CSNK2B, TRNT1, PRKCA, AGAP6, SMC6, LIG3, FASTK, COX6B1, CELF2, ARSA, PAQR4, STK32C, CASZ1, MSH5, C1RL, TTF2, EGR1, HES4, ARL2, SLC38A6, MBOAT1, CREB5, TANC2, DECR2, DLL1, CAMKK1, MSI2, OCEL1, ASPH, NEIL2, IRF7, NPEPPS, NOA1, TTLL3, CEP97, OAZ3, PPM1N, RGS12, MPPE1, ADAMTSL4, POLB, PLEKHA8, MYCBP, TLK1, PLPP3, PABPN1, ZFYVE19, G2E3, ARHGEF6, UGP2, PARP10, NDUFC2, ATF5, ZNF143, AGTPBP1, ISG15, FKBP8, ST6GALNAC6, SRP19, PDK1, ATM, EXOSC2, ZNF341, SPAG9, P4HTM, ZNF362, ABCC3, ARFGEF2, ZFP41, USP6, ABCA5, PARP14, ENPP2, CHKA, ALDH1B1, MYO15B, PRKAR1B, ELP1, AFF1, PSMB3, B3GNT5, TNS1, ABCA6, ATG4D, HECTD1, DCBLD1, TIAM1, DOCK6, DDX3Y, APOBEC3G, POLE4, ASCL2, LYPLA2, TBC1D2, TBC1D8, ADAP1, MYO1A, ATP10A, SIPA1L2, TRUB2, GTF2H2, RASAL3, SELENOP, REC8, S100A9, CA11, MAPK8IP3, CD38, INPP5F, DBF4, PPARGC1B, SERPING1, TARS3, RASAL2, CLU, ZBTB10, ZBED11, DHRS4L2, VAMP8, TIMP1, PPP1R14B, U2SURP, SLC25A34, TTBK2, PITRM1, NOTCH3, OLFML2B, PHC3, PPAN, PAQR6, ARL17A, GMPR, RAPSN, DDX55, SLC6A6, SAMD1, DAPK1, THOC1, ZNF500, TNPO3, ATP5F1D, CDK16, NT5C2, TLE1, ZNF618, MRE11, SSBP2, SELL, SLC35B2, IKZF5, IFI30, LAPTM4B, ATOX1, ZNF584, ZFYVE16, TAP2, PPAT, HSPH1, VENTX, EXOG, XRN2, NCF2, YPEL3, ZNF579, ADAT2, PTK2B, PABPC4, NPM3, URB1, SPTLC1, ZNF653, GLYCTK, COMTD1, BLOC1S1, FIG4
Column: NIHMS693026-supplement-2.xlsx-Sheet1-Supplementary_Table_1_Metabolic_genes_whose_translation_was_increased_or_suppressed_by_IFN-g
Caption: **Supplementary Tables 1**

Genes (99): SH2B1, CSF3, AGER, HSH2D, TNS1, IL1A, LRG1, CD84, SELL, C1QTNF1, CXCL3, TNFSF15, MARCO, LY75, TIAM1, NLRX1, ITPR1, CCL15, TAP2, COL23A1, CCL3, ADGRA2, IL6, CLEC6A, CFB, DAB2, TAPBP, S100A3, ETV7, NOTCH3, GIMAP8, PPBP, ATM, SH2B2, C1RL, CLEC12A, NCR3LG1, PIDD1, SELENOP, ABHD4, F11R, FOS, S100A8, S100A12, FCGR1A, IRF7, KLHL6, DNAJB4, TXLNB, IER3, C2, ICAM4, CXCL2, IFI35, TNFSF14, TFPI, LTB, HFE, C1QA, KLF4, TNF, CAPN3, ABCC3, CSF1, CD109, CXCL11, DCBLD1, PTGS2, CCL19, IL12RB1, CLCF1, DLL1, CXCL6, C1QB, CD22, S100A9, CCL4L1, NCF2, CISH, LRCH4, LGALS3BP, ARHGEF6, HSPH1, ABCC1, CLEC2D, SIGLEC1, CD300LF, IRAK2, IL1B, S100A4, LTA, PTGS1, NLRP1, NOD1, S100A13, GAS6, CCL8, SPP1, IL10RB
Column: NIHMS693026-supplement-3.xlsx-Sheet1-Supplementary_Table_2_Immune_genes_whose_translation_was_increased_or_suppressed_by_IFN-g
Caption: **2**

Paper: PMC4509841
